Paper: PMC7219139
Source: Rummagene, which extracts columns of genes from supplementary tables. Genes are given as human symbols even where the study used another organism, and not in the table's order.

Column: EC-20-0084.nxml--Unnamed_0
Caption: study group and in the subgroups with normal weight, with overweight and with obesity (**Table 4**)  Correlations between SAT RARRES2 and other estimated parametersSAT RARRES2BMIWaist circumference% body fatMIRS1IRS2PIK3CAAKT2SLC2A4CEBPACEBPBPPARG
Genes (8): SLC2A4, PIK3CA, IRS2, AKT2, PPARG, CEBPA, IRS1, CEBPB
